Paper: PMC11543055
Gene lists read by software from the paper's tables and supplementary files (Rummagene). Names were converted to human gene symbols, whatever the organism studied; row order is not kept.

Column: tcr-13-10-5719-supplementary.pdf-8-Unnamed_0
Genes (33): ACVR1B ALOX12B ALOX15B ALOXE3 ATG13 ATG16L1 ATG3 ATG4D ATG7 BAP1 BECN1 BID CDKN2A CDO1 EGFR ELAVL1 GABARAPL1 GABARAPL2 MAP1LC3A MAPK1 MAPK14 MAPK3 MAPK8 MAPK9 MYB PRKAA1 PRKAA2 SNX4 SOCS1 ULK1 ULK2 WIPI1 WIPI2

Column: tcr-13-10-5719-supplementary.pdf-8-Unnamed_1
Genes (33): AGPAT3 ARRDC3 ATP6V1G2 CEBPG CXCL2 DRD4 DRD5 EIF2S1 FTL GDF15 GPT2 HAMP HAVCR1 HERPUD1 HSD17B11 IL33 IL6 KLHL24 LURAP1L MAFG MAP3K5 PSAT1 RELA RGS4 SETD1B SLC2A1 SLC7A5 TRIB3 TUBE1 VEGFA XBP1 ZFP69B ZNF419

Column: tcr-13-10-5719-supplementary.pdf-8-Unnamed_2
Genes (32): AURKA BACH1 CAPG DNAJB6 EIF2AK4 FBXW7 GABPB1 HBA1 HIC1 HNF4A IDH1 LONP1 MIOX MTDH NGB NNMT PANX1 PCK2 PLIN4 PRDX1 RIPK1 RRM2 SIRT1 SLC1A4 SLC2A12 SLC2A14 SLC2A8 SP1 STMN1 TFAP2C TXNIP YWHAE

Column: tcr-13-10-5719-supplementary.pdf-9-ACSL3
Genes (15): ABCC1 ACSF2 FADS2 G6PD GOT1 HMOX1 IREB2 KEAP1 NFE2L2 NOX1 NQO1 PEBP1 PGD SLC1A5 ZEB1

Column: tcr-13-10-5719-supplementary.pdf-9-PLIN2
Genes (13): CHMP5 CHMP6 DUOX1 DUOX2 FLT3 LAMP2 NOX5 NRAS PIK3CA PROM2 SCP2 VDAC2 ZFP36

Column: tcr-13-10-5719-supplementary.pdf-9-TGFBR1
Genes (14): ANGPTL7 ANO6 ASNS DDIT3 DDIT4 EPAS1 HIF1A HILPDA HMGB1 IFNG JDP2 LPIN1 SELENOS TSC22D3

Column: tcr-13-10-5719-supplementary.pdf-9-SLC2A3
Genes (15): ALB BNIP3 CAV1 DUSP1 GCH1 GPX2 HRAS MT3 NCF2 NOS2 OXSR1 SLC2A6 SRXN1 TXNRD1 UBC

Column: tcr-13-10-5719-supplementary.pdf-9-VLDLR
Genes (14): ATF3 ATG5 ATM CYBB EGLN2 KRAS NOX3 NOX4 SLC38A1 TF TFR2 TLR4 TNFAIP3 YY1AP1
